Source: Rummagene, which extracts columns of genes from supplementary tables. Genes are given as human symbols even where the study used another organism, and not in the table's order.

Genes (32): ATG3 ATG7 ATP5F1D ATP5PB ATP5PF G6PD GABARAPL2 GLUD1 GOT2 H1-10 IDH2 NDRG1 NDUFA2 NDUFB1 NDUFB4 NDUFS2 NDUFS3 NDUFS6 NDUFS7 PARP1 PCK2 PGAM1 PPID PPIF SDHA SLC25A5 SMARCA5 SOD2 TIMM13 TOMM22 TUBA1C VDAC1
Column: CTM2-12-e958-s005.xls-Sirtuin_sig_path-2000-2021_QIAGEN_All_rights_reserved
Caption: Supporting Information  Click here for additional data file

Genes (14): ATP5F1D ATP5PB ATP5PF ATP5PO COX5B COX7C NDUFA2 NDUFB1 NDUFB4 NDUFS2 NDUFS3 NDUFS6 NDUFS7 SDHA
Column: CTM2-12-e958-s005.xls-Oxid_Phosph-2000-2021_QIAGEN_All_rights_reserved
Caption: Supporting Information  Click here for additional data file

Genes (44): ACTBL2 ACTC1 AFP AHSG APOB APOC3 BACC1 C19orf38 C7 CPN1 CRISP3 CYRIA CYRIB DEFA1 F9 FGA FGB FGG GC GPX1 H2BC1 HARS1 HFE HLA-DRB3 HLA-DRB4 KRT14 KRT16 KRT6B KRT82 KRT9 LPA LUM MIDEAS OLFM4 PAH PGK2 PHOX2B POSTN POTEI PRSS1 SERPINA3 SERPINA4 SERPINA5 SERPINA7
Column: CTM2-12-e958-s003.xls-Proteomics_Unique-Gene_name
Caption: Supporting Information  Click here for additional data file

Genes (2498): A1BG A2M AAK1 AARS1 AARS2 ABCB7 ABCD3 ABCE1 ABCF1 ABCF2 ABHD10 ABHD11 ABI1 ABR ABRACL ACAA1 ACAA2 ACAD9 ACADM ACADVL ACAP1 ACAP2 ACAT1 ACAT2 ACBD3 ACIN1 ACLY ACO1 ACO2 ACOT13 ACOT2 ACOT9 ACOX1 ACP1 ACP3 ACSL1 ACSL3 ACSL4 ACSL5 ACSS1 ACSS2 ACTB ACTG1 ACTL6A ACTN1 ACTN4 ACTR1A ACTR1B ACTR2 ACTR3 ADA ADA2 ADAM10 ADAM8 ADAR ADD1 ADD3 ADGRE5 ADH5 ADISSP ADK ADPRH ADRM1 ADSL ADSS2 AFG3L2 AFM AGA AGFG1 AGK AGPAT1 AGPAT3 AGPS AGTPBP1 AGTRAP AHCY AHCYL1 AHNAK AHSA1 AIF1 AIFM1 AIMP1 AIMP2 AIP AK2 AK9 AKAP13 AKR1A1 AKR1B1 AKR7A2 ALAD ALB ALDH16A1 ALDH1A1 ALDH2 ALDH3A2 ALDH3B1 ALDH4A1 ALDH9A1 ALDOA ALDOB ALDOC ALOX5 ALYREF AMPD2 ANKFY1 ANKRD13D ANKRD22 ANKRD44 ANKRD52 ANO6 ANP32A ANP32B ANP32E ANPEP ANXA1 ANXA11 ANXA2 ANXA3 ANXA4 ANXA5 ANXA6 ANXA7 ANXA9 AP1B1 AP1G1 AP1G2 AP1M1 AP2A1 AP2A2 AP2B1 AP2M1 AP3B1 AP3D1 AP3M1 AP3S1 APAF1 APBB1IP APEH APEX1 API5 APIP APMAP APOA1 APOBR APOC2 APOE APOH APOM APRT AQR ARAP1 ARCN1 ARF3 ARF4 ARF6 ARFGAP2 ARFGEF1 ARG1 ARHGAP1 ARHGAP15 ARHGAP17 ARHGAP20 ARHGAP25 ARHGAP30 ARHGAP4 ARHGAP45 ARHGAP9 ARHGDIA ARHGDIB ARHGEF1 ARHGEF18 ARHGEF2 ARHGEF33 ARHGEF6 ARHGEF7 ARL1 ARL3 ARL6IP1 ARL6IP5 ARL6IP6 ARL8A ARL8B ARPC1B ARPC2 ARPC3 ARPC4 ARPC5 ARPC5L ARRB1 ARRB2 ARSB ASAH1 ASAP1 ASH2L ASL ASPSCR1 ASRGL1 ATAD3A ATG3 ATG7 ATIC ATL2 ATL3 ATM ATOX1 ATP11A ATP13A1 ATP1A1 ATP1A3 ATP1B3 ATP2A2 ATP2A3 ATP2B1 ATP2B4 ATP5F1A ATP5F1B ATP5F1C ATP5F1D ATP5ME ATP5MF ATP5MG ATP5MK ATP5PB ATP5PD ATP5PF ATP5PO ATP6AP1 ATP6V0D1 ATP6V1A ATP6V1B2 ATP6V1C1 ATP6V1D ATP6V1E1 ATP6V1F ATP6V1G1 ATP6V1H ATXN2L AUP1 AZU1 B2M BABAM2 BAG6 BANF1 BASP1 BAX BAZ1A BAZ2A BCAP31 BCAS2 BCAT2 BCCIP BCKDHB BCL10 BCL2L13 BCL7A BDH1 BID BIN2 BKGD BLMH BLOC1S1 BLOC1S2 BLOC1S6 BLVRA BLVRB BOLA2 BPI BPNT1 BRAT1 BRD3 BRD4 BRI3BP BRK1 BROX BSG BST1 BST2 BTF3 BTF3L4 BTK BUB3 BZW1 C1QBP C3 C4A C4BPA C5 C5AR1 C9 C9orf72 CA2 CAB39 CACYBP CAD CALM1 CALR CAMK1 CAMK2G CAND1 CANX CAP1 CAPG CAPN1 CAPN2 CAPNS1 CAPRIN1 CAPZA1 CAPZA2 CAPZB CARD11 CARD14 CARD19 CARHSP1 CARS1 CARS2 CASKIN1 CASP1 CASP10 CAST CAT CBL CBR1 CBX1 CBX3 CBX5 CCAR1 CCAR2 CCDC124 CCDC22 CCDC47 CCDC88A CCDC88B CCDC93 CCNY CCR2 CCT2 CCT3 CCT4 CCT5 CCT6A CCT7 CCT8 CD109 CD14 CD163 CD180 CD2AP CD300LF CD33 CD36 CD44 CD47 CD48 CD59 CD68 CD74 CD9 CD93 CDA CDC123 CDC37 CDC42 CDC5L CDC73 CDH13 CDIPT CDK11B CDK5RAP3 CDV3 CEACAM1 CEACAM6 CEACAM8 CELF2 CENPF CEP290 CERS2 CERT1 CES1 CFAP44 CFAP54 CFB CFD CFL1 CFP CGGBP1 CHCHD2 CHCHD3 CHD4 CHERP CHIA CHIT1 CHMP2A CHMP4A CHMP4B CHMP5 CHORDC1 CHP1 CHURC1 CIAO2A CIB1 CIRBP CISD2 CKAP4 CKAP5 CLASP2 CLC CLEC12A CLEC3B CLIC1 CLIC4 CLINT1 CLIP1 CLPB CLTA CLTB CLTC CLU CMPK1 CMTM7 CNDP2 CNIH4 CNN2 CNP CNPY2 CNPY3 COASY COL1A1 COL1A2 COL3A1 COL5A1 COL5A3 COL6A1 COLGALT1 COMMD3 COMMD5 COMMD8 COMMD9 COMP COMT COPA COPB1 COPB2 COPE COPG1 COPG2 COPS2 COPS3 COPS4 COPS5 COPS6 COPS7B COPZ1 COQ9 CORO1A CORO1B CORO1C CORO7 COTL1 COX4I1 COX5A COX5B COX6B1 COX6C COX7A2 COX7C COXFA4 CP CPNE1 CPNE2 CPNE3 CPOX CPPED1 CPSF6 CPSF7 CPT1A CPT2 CPVL CR1 CRAT CREB1 CREG1 CRKL CRLF3 CRYBG1 CRYL1 CRYZ CS CSDE1 CSE1L CSK CSNK2A1 CSNK2B CSRP1 CSTB CSTF2 CSTF2T CTBP1 CTBP2 CTNNA1 CTNNBL1 CTPS1 CTSA CTSB CTSC CTSD CTSG CTSH CTSS CTSZ CUL3 CUL4A CUL5 CUTA CWF19L1 CXorf38 CYB5B CYB5R1 CYB5R3 CYB5R4 CYBA CYBB CYC1 CYCS CYFIP1 CYFIP2 CYP2S1 CYP4F2 CYTH4 CZIB DAD1 DAGLB DAP3 DARS1 DARS2 DAZAP1 DBI DBNL DBR1 DCAF7 DCK DCPH1 DCPS DCTN1 DCTN2 DCTN3 DCTPP1 DCUN1D1 DCXR DDB1 DDI2 DDIT4L DDOST DDRGK1 DDTL DDX1 DDX17 DDX18 DDX19B DDX21 DDX23 DDX39A DDX39B DDX3X DDX42 DDX46 DDX5 DDX6 DECR1 DEF6 DEK DENND1B DERA DFFA DGKA DGKG DGLUCY DHRS4 DHRS7 DHRS7B DHX15 DHX8 DHX9 DIABLO DIAPH1 DIAPH2 DKC1 DLAT DLD DLST DNAJA1 DNAJA2 DNAJB1 DNAJB11 DNAJC10 DNAJC11 DNAJC13 DNAJC5 DNAJC7 DNAJC8 DNAJC9 DNM1L DNM2 DOCK11 DOCK2 DOCK8 DOK2 DOK3 DPF2 DPM1 DPP3 DPP7 DPYD DPYSL2 DPYSL4 DR1 DRAP1 DRG1 DST DSTN DTX3L DTYMK DUSP23 DUSP3 DUT DYNC1H1 DYNC1I2 DYNC1LI1 DYNLL1 DYNLRB1 DYSF ECH1 ECHDC1 ECHS1 ECI1 ECPAS EDC4 EDF1 EEA1 EEF1A1 EEF1A2 EEF1B2 EEF1D EEF1E1 EEF1G EEF2 EEFSEC EFHD2 EFL1 EFTUD2 EHBP1L1 EHD1 EHD3 EHD4 EIF1 EIF2AK2 EIF2B1 EIF2S1 EIF2S2 EIF2S3 EIF3A EIF3B EIF3CL EIF3D EIF3E EIF3F EIF3G EIF3H EIF3I EIF3J EIF3K EIF3L EIF3M EIF4A1 EIF4A2 EIF4A3 EIF4B EIF4E EIF4G1 EIF4G2 EIF4H EIF5 EIF5A EIF5B EIF6 ELANE ELAVL1 ELMO1 ELMO2 ELOB ELOC ELOVL1 EMC1 EMC3 EMD EML2 EML4 ENO1 ENO2 ENOPH1 ENSA ENY2 EP300 EPHX1 EPRS1 EPS15 EPS15L1 EPX ERAP1 ERBIN ERH ERLIN1 ERLIN2 ERO1A ERP29 ERP44 ESD ESYT1 ETF1 ETFA ETFB ETFDH ETHE1 EVI2B EWSR1 EXOC3 EXOC8 EXOG EXOSC4 EXOSC8 EZR F10 F11R F13A1 F2 F5 F8A1 FABP5 FAF1 FAF2 FAH FAHD1 FAM107B FAM114A2 FAM120A FAM91A1 FARSA FARSB FASN FAU FBL FBLN1 FBP1 FCAR FCER1G FCGR2A FCGRT FCN1 FDPS FEN1 FERMT3 FES FGD2 FGD3 FGFR1OP2 FGL2 FGR FH FHIP2A FHL3 FHOD1 FIBP FIP1L1 FIS1 FKBP15 FKBP1A FKBP2 FKBP3 FKBP4 FKBP5 FLI1 FLII FLNA FLNB FLNC FLOT1 FLOT2 FMNL1 FN1 FN3KRP FNBP1 FNTA FPR1 FRY FRYL FSCN1 FSTL1 FTH1 FTL FUBP1 FUBP3 FUCA1 FUS FXR1 G3BP1 G6PD GAA GABARAPL2 GABPA GAK GALE GALK1 GALNS GALNT2 GANAB GAPDH GAPVD1 GAR1 GART GATD1 GBE1 GBP2 GCA GCDH GCLC GCN1 GDAP2 GDI1 GDI2 GET3 GFM1 GFUS GGCT GGH GGT5 GHDC GIGYF2 GIMAP1 GIMAP4 GIMAP5 GIMAP7 GIMAP8 GIT1 GIT2 GLA GLB1 GLG1 GLIPR1 GLIPR2 GLMP GLO1 GLOD4 GLRX GLRX3 GLRX5 GLTP GLUD1 GLYR1 GM2A GMFB GMFG GMIP GMPPA GMPPB GMPS GNA13 GNAI2 GNAI3 GNAQ GNAS GNB1 GNB2 GNG10 GNG2 GNPDA1 GNS GOLGA2 GOLGB1 GORASP2 GOT1 GOT2 GPAA1 GPAT3 GPCPD1 GPD2 GPI GPS1 GPSM3 GPX4 GRB2 GREB1 GRHPR GRIPAP1 GRK2 GRK6 GRPEL1 GSDMD GSN GSPT1 GSR GSS GSTK1 GSTM1 GSTM4 GSTO1 GSTP1 GTF2A1 GTF2F2 GTF2I GTF3C3 GTPBP4 GUK1 GUSB GYG1 GYS1 H1-0 H1-1 H1-10 H1-3 H1-4 H1-5 H2AC11 H2AC4 H2AX H2AZ1 H2BC12 H3-3A H3C1 H3C15 H4C1 H6PD HABP2 HACL2 HADH HADHA HADHB HAGH HAT1 HAUS1 HBA1 HBB HBD HCFC1 HCK HCLS1 HDAC1 HDGF HDGFL2 HDHD2 HDHD5 HDLBP HEBP2 HEXA HEXB HGFAC HGS HIBCH HINT1 HINT2 HIVEP2 HK1 HK2 HK3 HLA-A HLA-B HLA-C HLA-DMA HLA-DMB HLA-DPA1 HLA-DPB1 HLA-DRA HLA-DRB1 HLA-F HM13 HMGB1 HMGB2 HMGB3 HMGCL HMOX1 HMOX2 HMX3 HNMT HNRNPA0 HNRNPA1 HNRNPA2B1 HNRNPA3 HNRNPAB HNRNPC HNRNPD HNRNPDL HNRNPF HNRNPH1 HNRNPH2 HNRNPH3 HNRNPK HNRNPL HNRNPM HNRNPR HNRNPU HNRNPUL1 HNRNPUL2 HOOK3 HP HP1BP3 HPCAL1 HPRT1 HPX HS1BP3 HSD17B10 HSD17B11 HSD17B12 HSD17B4 HSDL2 HSP90AA1 HSP90AB1 HSP90B1 HSPA1A HSPA1L HSPA2 HSPA4 HSPA5 HSPA8 HSPA9 HSPBP1 HSPD1 HSPE1 HSPH1 HTATIP2 HTRA2 HUWE1 HVCN1 HYOU1 IAH1 IARS1 IARS2 ICAM1 ICAM3 IDH1 IDH2 IDH3A IDH3B IDH3G IER3IP1 IFI16 IFI30 IFI35 IFIT3 IFITM1 IGBP1 IGF2 IGF2R IGFBP2 IK IKBIP IKBKB IKBKG IKZF1 IL16 ILF2 ILF3 ILK IMMT IMPA1 IMPDH1 IMPDH2 INPP1 INPP5D INTS1 INTS3 INTS5 IPO5 IPO7 IPO9 IQGAP1 IQGAP2 IQGAP3 IRAK3 IRF2 IRF2BP2 IRF5 ISG15 ISOC1 ISOC2 IST1 ISY1 ITGA2B ITGA4 ITGA5 ITGAL ITGAM ITGAX ITGB1 ITGB2 ITIH1 ITIH2 ITIH3 ITIH4 ITSN2 JAGN1 JPT1 JUNB KARS1 KCNAB2 KCTD12 KDM1A KDM3B KGD4 KHDRBS1 KHSRP KIF2A KIF5B KLC1 KLKB1 KNG1 KPNA3 KPNA4 KPNB1 KRT1 KRT10 KRT2 KRT5 KRTCAP2 KTN1 KYNU LACTB LACTB2 LAIR1 LAMP1 LAMP2 LAMTOR1 LAMTOR2 LAMTOR3 LAMTOR4 LAMTOR5 LAP3 LARS1 LASP1 LAT2 LBR LCAT LCN2 LCP1 LCP2 LDHA LDHB LEMD2 LETM1 LGALS1 LGALS3 LGALS9 LILRA5 LILRB1 LILRB2 LIMS1 LIPA LMAN1 LMAN2 LMBRD1 LMNA LMNB1 LMNB2 LNPEP LOC102724023 LOC102724594 LONP1 LOX LPCAT1 LPCAT2 LPCAT3 LRCH4 LRP1 LRPAP1 LRPPRC LRRC25 LRRC40 LRRC47 LRRC59 LRRFIP1 LRRK2 LSG1 LSM1 LSM12 LSM2 LSM3 LSM4 LSM8 LSP1 LTA4H LTB4R LTF LUC7L2 LUC7L3 LXN LY75 LYN LYPLA1 LYPLA2 LYZ LZIC M6PR MACROH2A1 MAGOH MAGOHB MAIP1 MALRD1 MAN2A1 MAN2B1 MANBA MANF MAP1LC3B2 MAP1S MAP2K1 MAP2K2 MAP2K3 MAP4 MAPK1 MAPK14 MAPK1IP1L MAPK3 MAPKAPK2 MAPKAPK3 MAPRE1 MARCKS MAT2A MAT2B MATR3 MAVS MBD2 MBNL1 MBOAT7 MCEMP1 MCM2 MCM3 MCM4 MCM5 MCM6 MCM7 MCMBP MCTS1 MCU MDH1 MDH2 ME2 MECP2 MED15 MEFV MESD METAP2 MFF MGAT3 MGST1 MGST2 MGST3 MICAL1 MIEN1 MIF MIX23 MLEC MLKL MMP8 MMP9 MMS19 MNDA MOB1B MOB2 MOB3A MOB4 MOGS MPDU1 MPEG1 MPHOSPH8 MPO MPP1 MPST MRC1 MRE11 MRI1 MRPL1 MRPL12 MRPL2 MRPL4 MRPL40 MRPL43 MRPL47 MRPS17 MRPS25 MRPS31 MSH2 MSN MT-ATP6 MT-CO2 MT-CYB MT-ND2 MTA2 MTAP MTCH2 MTDH MTHFD1 MTMR14 MTPN MTREX MTX2 MVP MX1 MX2 MYADM MYBBP1A MYCBP MYCBP2 MYH10 MYH11 MYH9 MYL12B MYL6 MYO18A MYO1F MYO1G MYO9B MYOF NAA10 NAAA NACA NADK NAGA NAGK NAIP NAMPT NANS NAP1L1 NAP1L4 NAPA NAPG NAPRT NARS1 NARS2 NASP NAXE NBEAL2 NCAM1 NCAPG NCBP2 NCEH1 NCF1 NCF2 NCF4 NCKAP1L NCLN NCOA5 NCSTN NDRG1 NDUFA10 NDUFA11 NDUFA12 NDUFA13 NDUFA2 NDUFA5 NDUFA8 NDUFA9 NDUFAB1 NDUFB1 NDUFB10 NDUFB4 NDUFB5 NDUFB7 NDUFB8 NDUFB9 NDUFS1 NDUFS2 NDUFS3 NDUFS4 NDUFS6 NDUFS7 NDUFV1 NDUFV2 NECAP2 NEDD4 NEK9 NELFB NELFCD NFKB1 NHERF1 NIBAN1 NIBAN2 NIPBL NIPSNAP3A NIT2 NLRC4 NME1 NME2 NMI NMNAT1 NMT1 NNT NOMO3 NONO NOP2 NOP56 NOP58 NOSIP NPC2 NPEPL1 NPEPPS NPLOC4 NPM1 NQO2 NR1D2 NRBP1 NRM NSF NSFL1C NSUN2 NT5C2 NT5DC1 NTPCR NUBP1 NUBP2 NUCB1 NUCB2 NUCLEOLIN NUDT16 NUDT21 NUDT5 NUFIP2 NUMA1 NUP107 NUP133 NUP155 NUP160 NUP205 NUP210 NUP43 NUP50 NUP54 NUP58 NUP62 NUP93 NUP98 NUTF2 NXF1 NXPE4 OAS1 OAS2 OAS3 OAT OCIAD1 OGDH OGFR OGN OGT OLA1 OPA1 ORM1 OSBPL11 OSBPL8 OSTC OSTF1 OTUB1 OTULINL OVCA2 OXSR1 P2RX4 P2RY14 P4HB PA2G4 PABPC1 PABPC4 PABPN1 PACSIN2 PADI2 PADI4 PAFAH1B1 PAFAH1B2 PAFAH1B3 PAICS PAIP1 PAK1 PAK2 PAPSS1 PARK7 PARP1 PARP10 PARP14 PARP4 PARVB PARVG PBDC1 PCBP1 PCBP2 PCBP3 PCCB PCID2 PCK2 PCMT1 PCNA PCYOX1L PCYT1A PDAP1 PDCD10 PDCD4 PDCD6 PDCD6IP PDE12 PDHA1 PDHB PDHX PDIA3 PDIA4 PDIA5 PDIA6 PDLIM1 PDLIM2 PDLIM5 PDPR PDS5A PDS5B PDXK PEA15 PEAK3 PEBP1 PECAM1 PEF1 PEPD PF4 PFAS PFDN2 PFDN5 PFDN6 PFKL PFKP PFN1 PGAM1 PGAM5 PGD PGK1 PGLS PGLYRP1 PGM1 PGM2 PGP PGRMC1 PGRMC2 PHB1 PHB2 PHF5A PHGDH PHIP PHPT1 PICALM PIK3AP1 PIK3CD PIK3R1 PIK3R4 PIN1 PIP4K2A PITPNA PITPNB PITRM1 PKM PKN1 PLA2G4A PLAA PLAC8 PLAUR PLBD1 PLBD2 PLCB2 PLCG2 PLD3 PLEC PLEK PLEKHO2 PLG PLIN3 PLPBP PLRG1 PLS3 PLSCR1 PLXDC2 PLXNB2 PM20D2 PML PMM2 PMPCA PMPCB PMVK PNN PNP PNPLA6 POFUT1 POLD1 POLR2A POLR2B POLR2C POLR2D POLR2E POR POTEF POTEJ PPA1 PPA2 PPBP PPIA PPIB PPID PPIF PPIG PPIH PPIL3 PPIP5K2 PPM1A PPM1B PPM1F PPM1G PPP1CA PPP1CB PPP1CC PPP1R12A PPP1R18 PPP1R7 PPP1R8 PPP1R9B PPP2CA PPP2R1A PPP2R2A PPP3CA PPP4R1 PPP4R2 PPP4R3A PPP6C PPP6R1 PPP6R3 PPT1 PRAM1 PRCP PRDX1 PRDX2 PRDX3 PRDX4 PRDX5 PRDX6 PREB PREP PREX1 PRF1 PRG2 PRKACA PRKAG1 PRKAR1A PRKAR2A PRKCB PRKCD PRKCSH PRKDC PRMT1 PRMT2IP PRMT5 PRP4K PRPF19 PRPF31 PRPF38A PRPF4 PRPF40A PRPF6 PRPF8 PRPH PRPS2 PRPSAP1 PRRC1 PRSS3 PRTN3 PSAP PSIP1 PSMA1 PSMA2 PSMA3 PSMA4 PSMA5 PSMA6 PSMA7 PSMB1 PSMB10 PSMB2 PSMB3 PSMB4 PSMB8 PSMB9 PSMC1 PSMC2 PSMC3 PSMC4 PSMC5 PSMC6 PSMD1 PSMD11 PSMD12 PSMD13 PSMD14 PSMD2 PSMD3 PSMD4 PSMD5 PSMD6 PSMD7 PSMD8 PSME1 PSME2 PSME3 PSMF1 PSPC1 PSTPIP1 PSTPIP2 PTAFR PTBP1 PTBP3 PTCD3 PTGES3 PTK2B PTMA PTPA PTPN1 PTPN11 PTPN12 PTPN3 PTPN6 PTPN7 PTPRC PTPRE PTPRJ PTRH2 PTRHD1 PTTG1IP PTX3 PUF60 PURA PUS1 PXN PYCARD PYGB PYGL PYM1 PZP QDPR QKI QNG1 QSOX1 RAB10 RAB11B RAB11FIP1 RAB14 RAB18 RAB1B RAB21 RAB27A RAB2A RAB31 RAB32 RAB36 RAB37 RAB3B RAB3D RAB3GAP1 RAB3GAP2 RAB44 RAB5A RAB5B RAB5C RAB6A RAB7A RAB8A RAB9A RABEP1 RABGGTA RAC1 RAC2 RACK1 RAD21 RAD23A RAD23B RAD50 RALB RALY RAN RANBP1 RANBP2 RANBP3 RANGAP1 RAP1A RAP1B RAP1GAP2 RAP1GDS1 RAP2B RARS1 RASA2 RASEF RASGRP2 RASSF2 RAVER1 RBBP4 RBBP7 RBM12 RBM14 RBM17 RBM22 RBM25 RBM3 RBM39 RBM47 RBM8A RBMX RBP4 RBP7 RCC1 RCC2 RCN2 RCN3 RCOR1 RCSD1 RDH11 RDH14 RECQL REEP5 RELA RENBP RETN RFC2 RFLNB RGS14 RGS19 RHEB RHOA RHOC RHOG RHOT1 RIN3 RIPOR2 RMDN1 RNASE2 RNASE3 RNASEH2A RNASEH2B RNASEH2C RNASEL RNASET2 RNF213 RNH1 RNPEP RNPS1 RO60 ROBO3 ROCK1 RP2 RPA1 RPA2 RPA3 RPE RPL10 RPL10A RPL11 RPL12 RPL13 RPL13A RPL14 RPL15 RPL17 RPL18 RPL19 RPL21 RPL22 RPL23 RPL23A RPL24 RPL27 RPL27A RPL28 RPL3 RPL30 RPL31 RPL32 RPL34 RPL35 RPL35A RPL36 RPL38 RPL4 RPL5 RPL6 RPL7 RPL7A RPL8 RPL9 RPLP0 RPLP1 RPLP2 RPN1 RPN2 RPRD1B RPRD2 RPS10 RPS11 RPS12 RPS13 RPS14 RPS15 RPS15A RPS16 RPS17 RPS18 RPS19 RPS2 RPS20 RPS21 RPS23 RPS24 RPS25 RPS26 RPS27A RPS27L RPS28 RPS3 RPS3A RPS4X RPS4Y2 RPS5 RPS6 RPS6KA1 RPS6KA3 RPS6KA4 RPS7 RPS8 RPS9 RPSA RRAGB RRAGC RRAS RRBP1 RRP12 RSL1D1 RSU1 RTCB RTF1 RTN3 RTN4 RTRAF RUFY1 RUVBL1 RUVBL2 S100A10 S100A11 S100A12 S100A4 S100A6 S100A8 S100A9 S100P SACM1L SAE1 SAFB SAMHD1 SAMM50 SAP130 SAP18 SAR1A SARNP SART1 SART3 SASH3 SCAF4 SCAMP2 SCAMP3 SCARB2 SCCPDH SCFD1 SCP2 SCPEP1 SCRIB SCRN1 SCYL2 SDCBP SDHA SDHB SEC11A SEC11C SEC13 SEC22B SEC23A SEC23B SEC23IP SEC24C SEC24D SEC31A SEC61A1 SEC61G SEC63 SEL1L SELENOF SELENOH SEMA4A SEPHS1 SEPTIN2 SEPTIN3 SEPTIN6 SEPTIN7 SEPTIN9 SERBP1 SERINC1 SERPINA1 SERPINB1 SERPINB10 SERPINB2 SERPINB6 SERPINB8 SERPINB9 SERPINC1 SERPINF1 SERPINF2 SERPING1 SERPINI1 SET SETD3 SF1 SF3A1 SF3A2 SF3A3 SF3B1 SF3B2 SF3B3 SF3B4 SFPQ SFXN1 SFXN3 SGK3 SGSH SH3BGRL SH3BGRL3 SH3GL1 SH3GLB1 SH3KBP1 SHBG SHMT1 SHMT2 SHPRH SHTN1 SIGLEC5 SIGLEC7 SIN3A SIRAL1 SIRPA SIRPB1 SKAP2 SKP1 SLC12A9 SLC15A4 SLC16A3 SLC25A1 SLC25A11 SLC25A12 SLC25A20 SLC25A24 SLC25A3 SLC25A5 SLC25A6 SLC27A3 SLC2A3 SLC31A2 SLC35A4 SLC38A7 SLC3A2 SLC44A1 SLC44A2 SLC75A1 SLIRP SLK SMAP1 SMARCA2 SMARCA5 SMARCC2 SMARCD2 SMARCE1 SMC1A SMC3 SMC4 SMCHD1 SMCR8 SMNDC1 SMS SMU1 SNAP23 SNAPIN SND1 SNRNP200 SNRNP40 SNRNP70 SNRPA SNRPA1 SNRPB SNRPB2 SNRPC SNRPD1 SNRPD2 SNRPD3 SNRPE SNRPF SNTB1 SNTB2 SNU13 SNX1 SNX12 SNX17 SNX2 SNX27 SNX3 SNX5 SNX6 SOD1 SOD2 SON SORD SORL1 SORT1 SP100 SPAG7 SPARC SPCS1 SPCS2 SPCS3 SPI1 SPN SPTAN1 SPTBN1 SPTBN2 SPTLC2 SQOR SREK1 SRI SRM SRP14 SRP19 SRP54 SRP68 SRP72 SRP9 SRPRA SRPRB SRRM1 SRRM2 SRRT SRSF1 SRSF10 SRSF11 SRSF2 SRSF3 SRSF4 SRSF5 SRSF6 SRSF7 SRSF9 SSB SSBP1 SSR1 SSR3 SSR4 SSRP1 ST13 STAB1 STAG2 STAM STAT1 STAT2 STAT3 STAT5A STAT6 STEAP4 STIM1 STING1 STIP1 STK10 STK26 STK38 STK4 STMN1 STOM STOML2 STRAP STRIP1 STRN STT3A STT3B STX10 STX11 STX12 STX18 STX4 STX5 STX7 STX8 STXBP2 STXBP3 SUB1 SUCLA2 SUCLG1 SUCLG2 SUGT1 SULT1A1 SULT1A3 SUMF2 SUMO3 SUN2 SUPT16H SUPT5H SURF4 SYCP3 SYK SYNCRIP SYNE2 SYNE3 SYNGR2 SYPL1 TACC3 TAF15 TAF9 TAGLN2 TALDO1 TAOK3 TAP1 TAP2 TAPBP TARS1 TBC1D13 TBC1D15 TBC1D2 TBC1D9B TBCA TBCB TBCE TBL1XR1 TBXAS1 TCEA1 TCERG1 TCHH TCIRG1 TCP1 TDP1 TES TFAM TFG TGFBI THBS1 THBS4 THEMIS2 THOC2 THOC5 THOC6 THRAP3 THYN1 TIA1 TIGAR TIMM13 TIMM44 TIMM50 TIMM9 TIMP2 TIPE2 TKFC TKT TKTL2 TLN1 TLR2 TLR8 TM9SF2 TM9SF3 TM9SF4 TMBIM1 TMBIM6 TMED10 TMED5 TMED7 TMED9 TMEM109 TMEM167A TMEM205 TMEM214 TMEM33 TMEM43 TMOD3 TMPO TMSB10 TMSB4X TMT1A TMX1 TMX4 TNFAIP2 TNFAIP8 TNPO1 TNPO3 TOLLIP TOM1 TOMM20 TOMM22 TOMM40 TOMM70 TOP1 TOP2B TOR1A TOR1AIP1 TOR4A TP53RK TPD52L2 TPI1 TPK1 TPM3 TPM4 TPP1 TPP2 TPR TPRKB TPSB2 TPT1 TRA2B TRAF3IP3 TRAP1 TRAPPC11 TRIM21 TRIM22 TRIM25 TRIM28 TRIM33 TRIP12 TRNT1 TSC22D4 TSG101 TSLIG3B TSN TSNAX TSPAN14 TSPO TST TSTD1 TTC1 TTLL12 TUBA1C TUBA4A TUBA8 TUBB TUBG1 TUFM TUFT1 TWF2 TXN TXN2 TXNDC12 TXNDC5 TXNIP TXNL1 TXNRD1 TXNRD2 TYK2 TYMP TYROBP U2AF2 U2SURP UBA1 UBA2 UBA3 UBA5 UBA52 UBA6 UBA7 UBAP2L UBE2D1 UBE2D3 UBE2I UBE2K UBE2L3 UBE2M UBE2N UBE2V1 UBE3A UBE4A UBLCP1 UBQLN1 UBR4 UBTF UBXN1 UBXN4 UCHL3 UCHL5 UFC1 UFD1 UFL1 UFM1 UGGT1 UGP2 UMPS UNC13D UNC45A UPF1 UPP1 UQCRB UQCRC1 UQCRC2 UQCRFS1 UQCRH USO1 USP10 USP14 USP15 USP39 USP4 USP47 USP5 USP7 USP9X UTRN VAMP3 VAMP7 VAMP8 VAPA VARS1 VASP VAT1 VAV1 VBP1 VCAN VCL VCP VDAC1 VDAC2 VDAC3 VIM VNN1 VNN2 VPS11 VPS13C VPS16 VPS18 VPS25 VPS26A VPS26C VPS29 VPS33A VPS35 VPS35L VPS41 VPS4B VRK1 VSTM1 VTA1 VTI1B VTN VWA8 WARS1 WAS WASF2 WASHC1 WASHC2A WASHC3 WASHC4 WASHC5 WDFY1 WDFY4 WDR1 WDR11 WDR18 WDR26 WDR37 WDR44 WDR5 WIPF1 XPNPEP1 XPO1 XPO5 XPO7 XPOT XRCC1 XRCC4 XRCC5 XRCC6 XRN2 XTBD1 YARS1 YBX1 YWHAB YWHAE YWHAG YWHAH YWHAQ YWHAZ ZBTB7A ZC3H15 ZC3HAV1 ZEB2 ZMAT2 ZMPSTE24 ZNF462 ZNF891 ZW10 ZWINT ZYX
Column: CTM2-12-e958-s002.xls-Proteomics_RNA-seq_overlapped-Unnamed_0
Caption: Supporting Information  Click here for additional data file

Genes (7): ATG7 GABARAPL2 HMOX1 LRRK2 RELA TLR2 TLR8
Column: CTM2-12-e958.nxml--Unnamed_0
Caption: with total UPDRS scores and LRRK2/HMOX1, LRRK2/RELA, and RELA/GABARAPL2 Western blot intensities (p = 0.20**9**)  Multiple linear regression analysis of Western blot and MDS‐UPDRS III tests scoresPredictorsLRRK2HMOX1RELAGABARAPL2TLR2TLR8ATG7

Genes (24): CACYBP CD9 CR1 EIF5B FAM107B FN3KRP FNBP1 G3BP2 GET3 GGT5 GNAQ HMOX1 LRRK2 MCM5 MRC1 NUDT21 RETN SLC44A1 SOD2 STEAP4 TLR8 TPSB2 WASHC3 XPOT
Column: CTM2-12-e958-s013.xlsx-2_months_Sig_Proteins_FDR-Probeset_ID
Caption: Supporting Information  Click here for additional data file

Genes (261): ABHD10 ACADM ACAP1 ACAT1 ACSS1 ACTL6A ACTN1 ADA2 ADK ADSL AFG3L2 ALDH1A1 ALDH2 ANKRD13D ANKRD22 ANXA3 ANXA5 ATIC ATP2B1 ATP5F1D ATP5ME ATP5MK ATP5PB ATP5PF ATP5PO BCKDHB BOLA2 BPI CAST CCNY CD14 CD44 CD48 CD9 CEACAM1 CEACAM8 CFD CHCHD3 CHERP CHIT1 CHMP2A CHMP6 CHURC1 CLIC4 CLPB COMMD9 COX5B COX7C CR1 CRYZ CSTF2T CTSD CTSG CTSS CUL5 CXorf38 CYB5R4 CYFIP2 CYP4F2 DCPH1 DDIT4L DGKG DLST DNAJC11 DST DTX3L ECHS1 EIF2AK2 EMC3 EML4 ETFB FAF2 FAHD1 FH G6PD GABARAPL2 GCDH GET3 GGT5 GIGYF2 GIMAP1 GIMAP5 GLUD1 GLYR1 GMPPB GNAQ GNS GOT1 GOT2 GPCPD1 GYS1 H1-10 H1-5 H3C1 HADH HDHD5 HMOX1 HP1BP3 HSD17B10 HSPBP1 HSPE1 HVCN1 IDH2 IDH3B IDH3G ITGAL ITGAX KRT1 KRT10 KRT2 KRT9 KRTCAP2 LCN2 LILRB1 LILRB2 LMNB2 LRPPRC LRRC25 LRRK2 M6PR MAP1LC3B2 MAP2K1 MBD2 MCM5 MECP2 MIF MLKL MMP8 MMP9 MPEG1 MRC1 MRPL40 MRPL43 MTCH2 NAGA NCAPG NCF4 NDRG1 NDUFA2 NDUFB4 NDUFS2 NDUFS3 NDUFS6 NDUFS7 NIBAN1 NIBAN2 NNT NOMO3 NOP58 NT5C2 NUP43 OLFM4 PAFAH1B2 PARP1 PCK2 PDHB PDPR PF4 PGAM1 PGD PGLYRP1 PHF5A PHIP PLAA PLAUR PLD3 PLEC PMPCB PNN PNPLA6 POR PPBP PPIF PREB PRRC1 PRSS1 PRSS3 PRTN3 PSTPIP2 PTAFR PTX3 RAB31 RAB37 RASA2 RASEF RETN RFC2 RFLNB RPL23 RPL29 RPS27L RRP12 S100A12 S100A8 S100A9 S100P SDHA SEC24D SEMA4A SEPHS1 SERPINB1 SERPINB10 SF3B4 SGK3 SHMT2 SIRAL1 SLC25A5 SLC2A3 SLC44A1 SMARCA5 SMARCE1 SMC4 SNAP23 SNRNP40 SOD2 SRPRB SRSF1 SRSF5 SRSF6 SRSF9 STEAP4 STRIP1 STX11 SUCLG1 SULT1A1 SULT1A3 SUPT16H SYPL1 TBC1D2 TGFBI THOC2 TIGAR TIMM13 TLR2 TLR8 TMED7 TMED9 TMEM109 TMPO TMT1A TOMM22 TOP1 TPK1 TPSB2 TPT1 TRAF3IP3 TST TTLL12 TUBA1C TUFM TXN2 TXNRD2 UBE2D1 UGP2 UMPS VASP VCAN VDAC1 VPS25 VSTM1 ZC3HAV1
Column: CTM2-12-e958-s013.xlsx-6_months_Sig_Proteins_FDR-Gene_names
Caption: Supporting Information  Click here for additional data file

Genes (15): CD9 CR1 GET3 GGT5 GNAQ HMOX1 LRRK2 MCM5 MRC1 RETN SLC44A1 SOD2 STEAP4 TLR8 TPSB2
Column: CTM2-12-e958-s013.xlsx-Overlapped_2M-6M_Proteins_FDR-Gene_names
Caption: Supporting Information  Click here for additional data file

Genes (11): HLA-DPA1 HLA-DRA HLA-DRB3 HMOX1 ICAM1 IKBKG NCF1 RELA SOD2 TLR2 TLR8
Column: CTM2-12-e958-s007.xls-Neuroinflamm_sig-2000-2021_QIAGEN_All_rights_reserved
Caption: Supporting Information  Click here for additional data file

Genes (8): FNBP1 GNAQ GNAS HMOX1 ICAM1 IKBKG NCF1 RELA
Column: CTM2-12-e958-s007.xls-IL-8_sig-2000-2021_QIAGEN_All_rights_reserved
Caption: Supporting Information  Click here for additional data file

Genes (5): FNBP1 IKBKG NCF1 RELA TLR2
Column: CTM2-12-e958-s007.xls-Production_of_NO_and_ROS-2000-2021_QIAGEN_All_rights_reserved
Caption: Supporting Information  Click here for additional data file

Paper: PMC9270000
